Paper: PMC10130476
Gene lists read by software from the paper's tables and supplementary files (Rummagene). Names were converted to human gene symbols, whatever the organism studied; row order is not kept.

Column: mmc3.xlsx-Sheet1-Gene_ID
Caption: Supplementary Table S3
Genes (841): RAB18, SNRPD2, VARS1, SRSF9, RPN1, PUF60, HNRNPA2B1, DNAJC3, PRPF4, ANXA7, RPL3, H1-3, RAB1A, SERPINB3, SF3A3, RAE1, EIF6, WBP11, LYAR, KIF5B, NIPSNAP2, PDCD6IP, SUPV3L1, GADD45GIP1, SMC2, RAB10, RCOR1, MATR3, EIF3J, RMDN1, HPRT1, RPS19, LUC7L3, PNPT1, CCT6A, SYNCRIP, METAP2, GNB2, ACLY, SLX9, TCEA1, CAPRIN1, MYL6, H1-0, NCBP1, MTHFD2, SLC25A13, KARS1, RPS6, VSNL1, DDX27, LDHA, NUCLEOLIN, DDX17, SLIRP, PDCD11, AATF, PRDX1, POP1, ATP1A1, RIOX2, HMGB1, TACO1, H2AZ2, SNRPD3, RPS18, HADHA, MTREX, TOMM20, NME2, HYOU1, RPS8, TOMM22, PDIA6, RAB14, NMT1, UPF1, STRBP, SF3A1, CHTOP, USP39, ATP5F1B, ALDH18A1, ESYT1, PSMD4, CCDC47, SSR4, NDUFV1, CSTF3, NME1, DCD, AIFM2, SRP72, THOC1, EMC1, H1-10, RPLP0, ELAVL1, LONP1, SF3B2, PAICS, CPNE1, WARS2, ARF3, TAOK1, PPID, CYB5R3, IDH3A, RAB7A, CLTC, PABPN1, TIMM44, PDIA4, SNU13, SF3B1, EIF4A3, LTF, MPO, DDX41, MCM2, CBX3, LMNA, VPS35, RPS4X, PHB2, EIF2D, CORO1B, RPS20, HSD17B10, RBBP7, NONO, C3, HNRNPDL, CARS2, IARS1, UGP2, WDR33, ETFB, HSPA1A, LMAN1, THOC6, PDCD6, RPS3, GNAI1, EIF3M, RFC4, IDH2, EFTUD2, RRBP1, EIF4G1, PPP1CA, UQCRC2, UHRF1, XRCC1, FDFT1, DSTN, PRPF40A, SERPINB5, AHNAK, DARS1, RANBP1, PDCD10, MORF4L1, EPB41L2, SFPQ, ALDH1B1, SNRNP200, RHOT1, USP14, PACSIN3, HSP90B1, SUCLG2, DDX56, RPA1, PPIH, ETHE1, VAPA, FABP5, MRPL46, PPAT, CCT8, LRRC59, FLNA, U2AF2, HPCAL1, TPR, AGPS, EEF1D, EIF3B, PAK1IP1, TCP1, SNW1, PSMD11, MAPRE1, UGDH, KPNA2, ZC3H15, H1-2, HNRNPD, THRAP3, KRT18, CHLSN, HNRNPC, MRTO4, HNRNPUL2, GPD2, LMO7, RRP1B, NUP54, UBTF, PUS7, MAPK1, PRDX2, HNRNPH2, CPNE3, GTF2I, MOV10, NIPSNAP1, OLA1, RPL6, PDIA5, THOC2, RALY, HSPA4, H2AZ1, NPM1, ACOX1, RBM4, IARS2, EIF5B, LDHB, LACTB, SARNP, SMC3, RPLP2, PRPF19, CTSD, PA2G4, SDHA, CAPG, SART1, ANXA6, THOC5, BUB3, ECH1, HNRNPR, FLNB, EMG1, NDUFB4, CDC73, CPSF1, RPS25, NUDT21, TXLNA, SRSF2, KTN1, NDUFS1, NDUFS3, RBMX, TRA2B, OGDH, ANXA1, SBDS, LRRC47, CAPN1, ACTL6A, RPSA, PTGES3, UBC, C1QBP, CPSF6, SUPT16H, WDR36, MRPS7, ACIN1, ACAA2, KHDRBS1, HP1BP3, ITGB4, SEPTIN9, RSL1D1, EIF3H, VAT1, FKBP4, COPB2, DECR1, FLOT2, GLUD1, RAP1A, RPL19, GPATCH4, IK, DEK, CTNNB1, SRRT, RPL30, SMCHD1, BUD31, H4C1, KPRP, EIF3A, TOP1, IQGAP1, SLTM, RAB6A, ARPC3, YWHAE, ATP2A1, AP2B1, UBA1, SNRPB, GRWD1, ZC3H18, APEX1, MRPL40, RCC2, SNRNP70, DPF2, PLCB3, HNRNPA1, MYBBP1A, H1-4, UBE2M, TBL2, CS, ATP1A3, SRP68, HSPA8, TAF8, SRSF1, ALDH3A2, MRPL12, RPS17, TLN1, FKBP3, EIF2A, SFXN1, RAB21, ACO2, PRPF38A, PABPC1, ILF3, HLA-C, CCT5, ATP5PD, MACROH2A1, CARS1, VAPB, RPL23A, EEF2, CAPZA2, MCM3, GANAB, GIPC1, SACM1L, DDX23, GMPS, RPAP3, LYZ, POLR1B, SHMT2, RTCB, SMC1A, PCBP3, GLG1, TOR1AIP1, MAT2A, ATP5PB, DDX49, PSMD13, CHDH, CDK7, PTPN1, RPS26, RUVBL1, MTHFD1L, ARPC4, PARP1, DARS2, TERF2, PLRG1, PABPC4, RPL12, SERPINB1, NAP1L1, DDX39B, SMU1, SFN, TUBB4A, ILF2, EXOSC6, GSTO1, BTK, MRE11, GLYR1, EIF3D, MYL12A, PYCR1, HSPA5, NARS1, TARDBP, HNRNPK, EIF5, MT-CO2, IGF2BP3, NUMA1, UTP14A, ATP6V1G2, NOP2, TOMM34, GSTP1, HLA-A, HMGB2, TWF1, GSTK1, TUBB, H1-5, IMP3, DRG1, HNRNPU, SCAF11, ETFA, PPP1R10, CTNNA1, SET, TPI1, TPT1, TKT, DNAJC11, MTDH, SRI, TARS1, TOP2A, LARP1, ASCC3, RPL9, HNRNPF, VCL, TBL3, ADAR, CANX, CPSF7, ANXA2, SUPT6H, EXOSC9, STIP1, COX4I1, NSUN2, SRP54, NPLOC4, OAT, ALDOA, ANXA4, TSR1, SRPRB, DDX6, SSBP1, PCK2, DDX1, CMAS, PPL, DDX47, DHX15, HNRNPH1, CDC42, PSMD12, PCBP1, CMPK1, ERP29, ADD3, CACYBP, AP2M1, SMNDC1, RPL21, TMPO, FUT8, RPS3A, UCHL5, KRR1, RPL22, SETD3, TOMM40, RPN2, RPS15A, DIDO1, TRAP1, HNRNPL, NDUFA8, ETF1, DCAF13, NACA, PHF6, MESD, HNRNPA3, RACK1, PLS3, FKBP11, RPS10, BRD3, BLVRB, SLC3A2, VCP, HIBCH, ACAT1, AHCY, CCDC86, MAP4, LRPPRC, GRSF1, HK1, H3C1, RPS24, SRSF3, WDR3, NHP2, DDX42, ABCF1, FARSB, CKAP4, PDHA1, RPS2, WARS1, ATP6V1G1, HSPA9, SNRPN, HSPA1B, DDX5, HNRNPM, LMNB2, GRHPR, PWP2, PLEC, TCERG1, EIF3K, XRN2, STOML2, RPL31, PHB1, IVD, NXF1, DSG1, COPA, BTF3, EXOSC10, YME1L1, RRP1, API5, CSE1L, ERH, CPSF3, EIF4A1, XRCC6, CBX5, DNAJA3, DAP3, RPRD1B, RPL13, DAZAP1, ANXA5, YWHAQ, JUP, SQOR, NOP58, PUS1, GAPDH, ARG2, TFAM, PRKAR2A, LUC7L2, SERBP1, CCAR1, PDHB, THOC7, MKI67, PPIA, HNRNPAB, ACADVL, IMMT, GLUD2, MPHOSPH10, PRPF3, H3C15, EIF3C, GDI2, CKAP5, TALDO1, ARPC2, RAC1, CCT2, PCBP2, LETM1, KDM1A, ATP5PO, PSPC1, SEC22B, KHSRP, TUBB2A, DSP, RPL18, ALDH2, SMARCA5, ARF1, HMGB3, ALYREF, HDLBP, CCT3, TUBB4B, CCT7, FAM50A, RPL27, SNRPA1, DHX9, EBNA1BP2, EIF3E, YWHAZ, SKP1, SIN3A, RPL13A, RTRAF, HSDL2, CUX1, GNB1, FARSA, RPL7, PDAP1, PUM3, PPP1CC, EEF1G, TAGLN2, SRSF5, RPS7, EIF2S1, NOP16, GNAI2, YARS1, TUFM, SF3B3, PRDX3, MANF, PPIB, POLR1A, CSTF1, EIF3L, MMUT, STRAP, HSP90AA1, AIFM1, APRT, ZNF207, UBB, ARCN1, SNRPD1, NDUFS2, PTBP1, NGDN, P4HB, TOMM70, DDOST, ATP2A2, NOP56, VIL1, EIF3CL, DLD, MRPL48, LIG3, SERPINH1, RPS12, HSPA4L, LAP3, POLR1C, SMARCE1, SNRPA, ATIC, DDX46, HSPH1, SSRP1, SMARCC2, CRYZ, VIM, CDC5L, CHMP1B, TRIM28, PDIA3, SSB, SLC1A5, EIF1AY, PGK1, CORO1C, RAB1B, RPL23, CRAT, ABCE1, DPYSL2, ATAD3A, ACTR2, ASPH, CALML5, CLIC1, LGALS7, MPG, SND1, PRPF31, PLS1, HDHD5, NUP98, PSIP1, HNRNPH3, CAPZB, ANXA11, TRMT6, SPTAN1, HSPD1, MOGS, ATP5F1A, TMED10, RAP1B, NSF, ANXA3, RBM39, MDH2, HADHB, ACP1, MYL12B, RBM42, RBBP4, FH, IMPDH2, GSTM3, ENO1, PRMT1, NOL6, DDRGK1, LMNB1, SETSIP, S100A8, HSPB1, PRPF8, RAC3, MRM3, SRPRA, CFL1, RPL10, PHGDH, PSMD7, RUVBL2, HSP90AB1, UBA52, MYH14, S100A9, ACADM, PKM, RPL32, ATP6V1E1, EIF1AX, PPP5C, CAPZA1, HSD17B4, SCCPDH, SMC4, TGM3, VDAC1, MYH9, DNMT1, ACTN4, SPTBN1, GAR1, RAN, RPL10A, NUFIP2, DDX18, RCC1, CD2BP2, G6PD, LCN1, FEN1, SDHB, CDC37, POLDIP3, ST13, PSME3, CCT4, PPP1CB, SRSF7, CTNNBL1, CWC27, RPS16, EIF2S2, PGD, EZR, MCM6, RPS9, RPS13, GTF2F1, RBM25, HNRNPUL1, TUBA4A, CYC1, MTHFD1, SRP14, DNAJB1, RPS5, RRS1, DNAJC17, RPL35, LASP1, AK2, HNRNPA0, ACTN1, RPS11, TRIM56, MRPS23, RAB2A, RECQL, KPNB1, PSMA7, G3BP1, XRCC5, ADD1, PIP, PRDX6, VDAC2, DDX21, MRPS26, DKC1, UQCRC1, COLGALT1, PGAM1, RPL24, ACTR3, MCAT, GNAI3, MISP, HFE, BZW2, EDF1, NUP50, EMC2, RPL5, RPS14, CALR, RALA
